Paper: PMC7201801
Gene lists read by software from the paper's tables and supplementary files (Rummagene). Names were converted to human gene symbols, whatever the organism studied; row order is not kept.

Column: 12885_2020_Article_6857.nxml--Antibody
Caption: IHC was used to detect ER, CD4, CD8, CD20, CD68, CD**1**  Monoclonal antibodies used in IHC stainingERCD4CD8CD20CD68CD138PAX5Actin
Genes (5): CD8A, CD4, PAX5, SDC1, CD68
